Paper: PMC6345028 (part 12 of 12)
Source: Rummagene, which extracts columns of genes from supplementary tables. Genes are given as human symbols even where the study used another organism, and not in the table's order.

Column: 13073_2019_615_MOESM5_ESM.xlsx-Cluster_13-Gene
Genes (891): EEF1B2, ZNF292, TPR, CNN3, VCAN, IGF2BP2, HNRNPUL1, BZW1, SEM1, PDLIM4, SARAF, IL11RA, LAPTM4A, SUB1, CEP350, CFAP97, HMGB1, KRIT1, CTDSP2, NUDT3, PDCD5, PPT1, COX7A2L, NDUFB4, EMC10, DDAH2, NKTR, TUBB4B, ZFC3H1, PRRC2A, PEF1, NR3C1, P4HB, HACL2, PDIA3, PRRC2C, NFIA, FTH1, CDK6, CD46, PCM1, HSPE1, WAC, MT-ND2, CEP95, RSL24D1, YME1L1, CD164, ISLR, RBM39, EGR1, GSTA4, KDM5B, PDS5B, TCEAL9, ELOB, PRAF2, LSM5, BBX, ZC3H13, EML4, SOX4, PRDX2, GAPDH, CD81, MIF, ATP5MC3, TSHZ2, RBM27, MT-ND4, PLK2, GCC2, ZBTB8A, RPL31, DYNLRB1, LSM4, PLAT, XRCC6, FKBP1A, MAPK10, TXNDC15, CANX, CHD9, CACYBP, MPHOSPH8, ZFHX3, SMARCA1, POLK, SNX3, SNRPD2, CDH11, PNISR, PSMA2, EBF1, ATP5MK, ETHE1, ADAM10, SMAD5, SSR2, RANBP1, DST, RHEB, PIM1, PPP1R15A, LSM2, IGBP1, TM2D1, PIAS1, MDH2, EIF5B, NDUFB9, THSD7A, RRAGA, STAT3, NDUFB7, SLC25A36, CALM2, PHACTR2, LARP1, GLG1, GOLGA4, S1PR3, TMPO, COX5A, SKP1, PLD3, MDK, SF3B1, SRI, SNRPC, RRBP1, PSMD8, ZBTB44, MYO9A, RIF1, DDX42, FABP5, INIP, SPCS3, TAF3, LRRC58, ZNF148, NDUFS6, NRDC, TMEM98, HEY1, RPL27, IVD, ENC1, KTN1, CYC1, SRRM2, SNRPD1, MPDZ, COPS6, UQCRQ, XBP1, QKI, PIK3R1, AGGF1, EPB41, TUBA1B, FNDC3B, ROR1, ZC2HC1A, CDK5RAP2, TAF1D, LAGE3, ANKRD36, BGN, SLC39A10, HECTD1, BAX, PBRM1, NOL11, ALKBH7, ANGPT1, HSP90B1, EWSR1, RPL21, CCAR1, ID1, ZNF146, DDX3X, TUBA1A, MT-ND3, DALRD3, SEPTIN11, ECH1, SELENOK, POMP, COXFA4, GPATCH2, F2R, ARID5B, POLR2B, MGAT1, LRRFIP2, MICOS10, ARGLU1, SF3B5, NEDD8, SRPK2, GARRE1, MLXIP, CCDC88A, MEST, DHX30, HOXC10, CD99, PHF14, USP34, EIF3A, RPS4X, ENG, IFTAP, YWHAE, IRF2BP2, IFI16, ZNF326, PLPP3, BAZ2B, CCNI, ASH1L, DMAC1, POLR2L, MEX3A, VIM, PRKDC, CALM3, HMG20B, MYL12B, REST, ZNF638, ATP2B1, AKAP13, CRK, SSBP1, SLC25A39, SH3BGRL, UBE3A, VCAM1, RPL3, PAK2, SOCS2, ODF2L, PALLD, RAC1, RPAP2, STING1, PXDN, HSD17B11, ZNF704, MMP2, FCGRT, KPNA3, PCOLCE, ITM2C, ERH, CRIP2, CGGBP1, UPF3B, TM9SF2, XRN1, CALM1, NR2F1, GPAA1, UBC, HDHD2, ARPC5, NOP10, MYH10, MAGED1, TUBA1C, KAT6B, JUN, SLC41A3, EIF3L, ITM2B, LRRC17, CDC40, UBE2W, NFIC, C12orf57, MMP14, TNC, GSK3B, TGIF2, BANF1, PSMA7, ACAP2, SCOC, GPX1, PEG10, EIF4A2, GUSB, PSAP, SVIL, DCAF7, SLTM, ATP5MJ, PLEKHA5, UFD1, GOLM1, SQLE, SNU13, SLIRP, MBTPS1, FLRT2, UTP11, FNBP4, ZNF503, MZT2A, PLOD1, OGA, TRIM13, GNG5, SEC23A, ATXN7L3B, NPRL3, ANKRD12, VDAC1, TSPAN4, PDAP1, NRP2, CDK5RAP3, CSNK2B, COL12A1, DNAJB11, PCDH9, HSPB1, EPS8, EMCN, AUP1, SEC61A1, MOAP1, BCAS2, DYNLL1, APPL1, RPS17, ZC3H11A, PELO, DYNC1H1, H2AC6, CAPZB, TMED9, UBE2R2, ATOX1, ZFYVE16, SREK1, ITPRID2, PSMB1, EHBP1, CTNND1, YWHAQ, TMEM9, ABI2, CCND2, HINT1, PICALM, SLC2A3, HIPK2, NID1, TERF1, DYNC1LI2, CHD1, TIMM9, CHD4, GLB1, TBL1XR1, MT-CO1, ROBO2, WAPL, CYTH2, ARPC4, FBLN5, UPF2, ZKSCAN1, HMGN1, NUMB, XIAP, EIF4B, EMP2, SLC25A37, USP8, FOSB, COL6A3, ACTN4, DCTN3, SAMD4B, GTF3C5, CALU, TAF7, SPG7, RPN2, GPATCH4, IFITM3, RPLP0, EXTL2, FUS, PRPF38B, DNAJB14, LMO4, FSCN1, DDX17, GYPC, CD63, TSPAN14, NDUFA11, SAP18, NUMA1, MPG, RO60, VPS36, ZMYM2, PTN, HNRNPA1, COL1A2, LAMTOR4, MAP1B, VGLL4, SMIM20, IBTK, MGP, SH3BGRL3, MAGOH, TPM4, SYNE1, ANKRD11, COL6A1, RIC8A, HNRNPA2B1, RPS15, TMCO1, FKBP10, LAMB1, BNIP3L, CHM, TUBB6, VEZT, AK3, ATXN2, PTP4A2, RHOBTB3, PCDH18, HELZ, UPF3A, ADD1, ERGIC3, TCF12, SIVA1, DYNLT1, TET1, RSRP1, EIF1, ZNF644, ITGB1, FNBP1, TUG1, RPL36AL, VPS29, LIMA1, TRIM33, RHOA, CALR, TLN1, ID2, RAD50, MIER1, HDLBP, XPO1, LSM7, ANXA2, NTRK2, CTSC, IER2, PABPC1, NUDC, SYNE2, POSTN, LONP2, EIF5AL1, NF1, TM4SF1, EMC7, SPTBN1, AKAP9, RSBN1L, WDR73, PRMT1, B2M, ARHGDIA, S100A11, CIRBP, GPC3, RBPJ, HERC2, SPIN1, HNRNPK, TTC3, SLC39A1, LRP6, TCF7L2, GOSR1, ARMCX3, ZRANB2, RBMS1, CDC123, AFF4, HERPUD1, PPIB, CCN2, RPL15, FNDC3A, EEF2, RTL8C, GON4L, LMAN1, MYL12A, MGST3, CBX5, TNFRSF1A, P4HA1, HDGFL2, PLXDC2, DDR2, SKIL, CYP1B1, SDHB, ARPC5L, PRR4, SERPINH1, HNRNPA1L2, GNAS, DNAJC10, IL6ST, HELLS, BRK1, EDF1, MT-ND1, AKAP12, FOXP1, METTL9, EPM2AIP1, RBP1, FBXO21, GPX7, RPLP2, RAN, FAU, CEP170, TJP1, YBX1, RPS19, CERT1, SERF2, ACTR3, MEIS1, MOXD1, LETMD1, GPATCH8, MTCH2, PDGFRA, PBX1, RPL26, TLE4, FBN1, JUNB, PSMA4, TXNL1, DAAM1, GOLIM4, PMP22, C5orf15, UBE2I, MYH9, ANXA5, B4GALT3, ENAH, RTRAF, MEIS2, FBXO17, RASL11B, LPAR6, OLFML3, ZBED5, ZFP36L1, THY1, COX8A, BRD3, MAGEH1, SUCO, MORF4L1, EIF4G2, CYCS, PPP1R2, EPN2, EIF3K, MARCHF2, ROCK1, PFN1, SRSF11, GPX4, CREBBP, VAPA, OST4, CMTM6, GPM6B, GTF2A2, USP16, GLT8D1, RPL38, TCP1, PRDX6, GOLGB1, NFIB, NUCB2, PHIP, NOP53, GULP1, COL3A1, FKBP7, THOC2, NECTIN2, EEF1A1, YTHDF2, FUBP1, DCN, PRMT2, NAP1L1, SPARC, HADHA, MYLK, SLC38A2, DLC1, MT-CO2, LUZP1, COL21A1, NIPBL, CD248, EDNRA, ILF2, LGALS1, MDM4, FSTL1, CREBZF, KDM5A, MEA1, CAP1, BSG, CCNL1, DESI2, SNRPB2, LITAF, TNRC6A, RNF24, COL6A2, ZFR, MT-CYB, GINM1, ARLN, RBMX, PRRC2B, HMGN3, HNRNPD, COPZ1, COX4I1, SMARCA4, CTSD, CFL1, APP, COL4A1, MRFAP1, ARID4A, FGFR1, PTGES3, EPB41L2, NUCB1, ATRX, KMT2A, RABEP1, ZNF106, TIMP3, SETD5, TIA1, CALD1, SUMF2, NOTCH2, FDPS, FN1, COL1A1, RBM25, C11orf58, PPIA, FOS, PRP4K, SP3, ADI1, LEO1, PPFIBP1, CUX1, RTN4, ATF6B, TMSB10, CPED1, EHMT2, UBB, TOPORS, FRYL, EIF4A1, REV1, TXN, PFDN2, PHB1, OXA1L, MLLT10, TSC22D1, VMP1, RPL24, KMT2E, UBA6, COL4A2, SEPTIN7, NDUFS4, SLC3A2, GMPS, DNAJC3, USO1, PNP, MRFAP1L1, RPL35, SLC25A6, EEA1, EMP3, YIF1A, RPLP1, WASHC4, ZNF207, SELENBP1, RSF1, TP53I3, FLNA, BAZ1B, SNX17, ZNF791, GOPC, HSPH1, CDKN1C, TAOK1, GPBP1, SPNS1, ARID4B, KPNB1, HSBP1, NDUFAF4, FRMD4A, UACA, TMA7, NFKBIA, SRSF3, IKBIP, GNAQ, BLTP1, SIRT2, CCDC8, AP1S1, SFPQ, HP1BP3, HNRNPDL, IGFBP5, TRAM1, MT-ND5, MFAP4, TBCB, SELENOP, APLP2, PNN, RSRC2, CDC42EP1, EPC1, TBCA, CCT8, CREB1, PRDX4, HLA-A, FILIP1L, RPS20, MPZL1, SOX11, ID3, PDIA6, ADAMTS1, THRAP3, TRMT112, MYL6, NCAM1, PPP4R2, NDUFAF3, CHMP1A, ELP2, SMC6, KMT2C, FKBP2, CIAO2B, DNAJB1, NEK1, ITGA8, CHD2, DHX36, N4BP2L2, TNS2, MPHOSPH10, USP48, NR2F2, RAI14, PTTG1IP, UQCR11, FXYD6, BRWD1, TEAD2, LY6E, UBQLN1, NUTF2, RSBN1, TMSB4X, NPC2, MFGE8, PSMD4, JMJD1C, ATP5PF, GRN, SDC2, TCF21, MT-ATP6, KIF5B, MMADHC, SELENOW, SPAG9, UNC5B, QPRT, RUNX1T1, TNPO1, TSC22D3, RAP1B, TNRC6B, BPTF, ZBTB20, PRICKLE1, RIOK1, PARK7, SH3PXD2A, PTMA, TRIM44, RAB5C, RBFOX2, APPBP2, TUBB, SCAF11, ACTB, UBTF, HSPA5, IGF2, KAT6A, HLA-E, NDUFS5, NCOR1, LTN1, ZEB2, NAB2, PPP1R12A, GGPS1, ANKRD36C, LAMC1, EFEMP2, PPP6C, ENY2, LEPROT, CLIC1, TMUB2, COL5A2, NFAT5, CNOT4, DCTD, FBN2, TBX3, IARS1, ARF4, MT-CO3, LUC7L3, TIMP1, CCN1
